Paper: PMC12717093
Source: Rummagene, which extracts columns of genes from supplementary tables. Genes are given as human symbols even where the study used another organism, and not in the table's order.

Column: 41598_2025_Article_26481.nxml-Table_3-Gene
Genes (6): ATM FAT1 NF1 NOTCH3 ROS1 SLX4

Column: 41598_2025_26481_MOESM2_ESM.xlsx-Supplementary_Table_S1-Supplementary_Table_S1_Complete_gene_list_targeted_by_the_TSO500_panel
Genes (521): ABL1 ABL2 ABRAXAS1 ACVR1 ACVR1B ADGRA2 AKT1 AKT2 AKT3 ALK ALOX12B AMER1 ANKRD11 ANKRD26 APC AR ARAF ARFRP1 ARID1A ARID1B ARID2 ARID5B ASXL1 ASXL2 ATM ATR ATRX AURKA AURKB AXIN1 AXIN2 AXL B2M BAP1 BARD1 BBC3 BCL10 BCL2 BCL2L1 BCL2L11 BCL2L2 BCL6 BCOR BCORL1 BCR BIRC3 BLM BMPR1A BRAF BRCA1 BRCA2 BRD4 BRIP1 BTG1 BTK CALR CARD11 CASP8 CBFB CBL CCN6 CCND1 CCND2 CCND3 CCNE1 CD274 CD276 CD74 CD79A CD79B CDC73 CDH1 CDK12 CDK4 CDK6 CDK8 CDKN1A CDKN1B CDKN2A CDKN2B CDKN2C CEBPA CENPA CHD2 CHD4 CHEK1 CHEK2 CIC COP1 CREBBP CRKL CRLF2 CSF1R CSF3R CSNK1A1 CTCF CTLA4 CTNNA1 CTNNB1 CUL3 CUX1 CXCR4 CYLD DAXX DCUN1D1 DDR2 DDX41 DHX15 DICER1 DIS3 DNAJB1 DNMT1 DNMT3A DNMT3B DOT1L E2F3 EED EGFL7 EGFR EIF1AX EIF4A2 EIF4E ELOC EML4 EP300 EPCAM EPHA3 EPHA5 EPHA7 EPHB1 ERBB2 ERBB3 ERBB4 ERCC1 ERCC2 ERCC3 ERCC4 ERCC5 ERG ERRFI1 ESR1 ETS1 ETV1 ETV4 ETV5 ETV6 EWSR1 EZH2 FANCA FANCC FANCD2 FANCE FANCF FANCG FANCI FANCL FAS FAT1 FBXW7 FGF1 FGF10 FGF14 FGF19 FGF2 FGF23 FGF3 FGF4 FGF5 FGF6 FGF7 FGF8 FGF9 FGFR1 FGFR2 FGFR3 FGFR4 FH FLCN FLI1 FLT1 FLT3 FLT4 FOXA1 FOXL2 FOXO1 FOXP1 FRS2 FUBP1 FYN GABRA6 GATA1 GATA2 GATA3 GATA4 GATA6 GEN1 GID4 GLI1 GNA11 GNA13 GNAQ GNAS GPS2 GREM1 GRIN2A GRM3 GSK3B H1-2 H2BC5 H3-3A H3-3B H3-4 H3-5 H3C1 H3C10 H3C11 H3C12 H3C13 H3C15 H3C2 H3C3 H3C4 H3C6 H3C7 H3C8 HGF HLA-A HNF1A HNRNPK HOXB13 HRAS HSD3B1 HSP90AA1 ICOSLG ID3 IDH1 IDH2 IFNGR1 IGF1 IGF1R IGF2 IKBKE IKZF1 IL10 IL7R INHA INHBA INPP4A INPP4B INSR IRF2 IRF4 IRS1 IRS2 JAK1 JAK2 JAK3 JUN KAT6A KDM5A KDM5C KDM6A KDR KEAP1 KEL KIF5B KIT KLF4 KLHL6 KMT2A KMT2B KMT2C KMT2D KRAS LAMP1 LATS1 LATS2 LMO1 LRP1B LYN LZTR1 MAGI2 MALT1 MAP2K1 MAP2K2 MAP2K4 MAP3K1 MAP3K13 MAP3K14 MAP3K4 MAP4K3 MAPK1 MAPK3 MAX MCL1 MDC1 MDM2 MDM4 MED12 MEF2B MEN1 MET MGA MITF MLH1 MLLT3 MPL MRE11 MSH2 MSH3 MSH6 MST1 MST1R MTOR MUTYH MYB MYC MYCL MYCN MYD88 MYOD1 NAB2 NBN NCOA3 NCOR1 NEGR1 NF1 NF2 NFE2L2 NFKBIA NKX2-1 NKX3-1 NOTCH1 NOTCH2 NOTCH3 NOTCH4 NPM1 NRAS NRG1 NSD1 NTRK1 NTRK2 NTRK3 NUP93 NUTM1 PAK1 PAK3 PAK5 PALB2 PARP1 PAX3 PAX5 PAX7 PAX8 PBRM1 PDCD1 PDCD1LG2 PDGFRA PDGFRB PDK1 PDPK1 PGR PHOX2B PIK3C2B PIK3C2G PIK3C3 PIK3CA PIK3CB PIK3CD PIK3CG PIK3R1 PIK3R2 PIK3R3 PIM1 PLCG2 PLK2 PMAIP1 PMS1 PMS2 PNRC1 POLD1 POLE PPARG PPM1D PPP2R1A PPP2R2A PPP6C PRDM1 PREX2 PRKAR1A PRKCI PRKDC PRKN PRSS8 PTCH1 PTEN PTPN11 PTPRD PTPRS PTPRT QKI RAB35 RAC1 RAD21 RAD50 RAD51 RAD51B RAD51C RAD51D RAD52 RAD54L RAF1 RANBP2 RARA RASA1 RB1 RBM10 RECQL4 REL RET RHEB RHOA RICTOR RIT1 RNF43 ROS1 RPS6KA4 RPS6KB1 RPS6KB2 RPTOR RUNX1 RUNX1T1 RYBP SDHA SDHAF2 SDHB SDHC SDHD SETBP1 SETD2 SF3B1 SH2B3 SH2D1A SHQ1 SLC7A8 SLIT2 SLX4 SMAD2 SMAD3 SMAD4 SMARCA4 SMARCB1 SMARCD1 SMC1A SMC3 SMO SNCAIP SOCS1 SOX10 SOX17 SOX2 SOX9 SPEN SPOP SPTA1 SRC SRSF2 STAG1 STAG2 STAT3 STAT4 STAT5A STAT5B STK11 STK40 STT3A SUFU SUZ12 SYK TAF1 TBX3 TCF3 TCF7L2 TENT5C TERT TET1 TET2 TFE3 TFRC TGFBR1 TGFBR2 TMEM127 TMPRSS2 TNFAIP3 TNFRSF14 TOP1 TOP2A TP53 TP63 TRAF2 TRAF7 TSC1 TSC2 TSHR U2AF1 VEGFA VHL VTCN1 WT1 XIAP XPO1 XRCC2 YAP1 YES1 ZBTB2 ZBTB7A ZFHX3 ZNF2 ZNF217 ZNF703 ZRSR2

Column: 41598_2025_26481_MOESM2_ESM.xlsx-Supplementary_Table_S1-Unnamed_1
Genes (55): ABL1 AKT3 ALK AR AXL BCL2 BRAF BRCA1 BRCA2 CDK4 CSF1R EGFR EML4 ERBB2 ERG ESR1 ETS1 ETV1 ETV4 ETV5 EWSR1 FGFR1 FGFR2 FGFR3 FGFR4 FLI1 FLT1 FLT3 JAK2 KDR KIF5B KIT KMT2A MET MLLT3 MSH2 MYC NOTCH1 NOTCH2 NOTCH3 NRG1 NTRK1 NTRK2 NTRK3 PAX3 PAX7 PDGFRA PDGFRB PIK3CA PPARG RAF1 RET ROS1 RPS6KB1 TMPRSS2

Column: 41598_2025_26481_MOESM2_ESM.xlsx-Supplementary_Table_S2-Unnamed_6; 41598_2025_26481_MOESM2_ESM.xlsx-Supplementary_Table_S3-Supplementary_Table_S3_Differences_in_genomic_alteration_frequency_between_primary_and_recurrent_HGSOC_patients
Genes (450): ABL1 ABL2 ABRAXAS1 ACVR1 ACVR1B ADGRA2 AKT1 AKT2 AKT3 ALK ALOX12B AMER1 ANKRD11 ANKRD26 APC AR ARAF ARFRP1 ARID1A ARID1B ARID2 ARID5B ASXL1 ASXL2 ATM ATR ATRX AURKA AURKB AXIN1 AXIN2 AXL BAP1 BARD1 BBC3 BCL2 BCL2L1 BCL2L11 BCL2L2 BCL6 BCOR BCORL1 BCR BIRC3 BLM BMPR1A BRAF BRCA1 BRCA2 BRD4 BRIP1 BTK CARD11 CASP8 CBFB CBL CCN6 CCND3 CCNE1 CD274 CD276 CD74 CD79A CD79B CDC73 CDH1 CDK12 CDK6 CDK8 CDKN1B CDKN2A CDKN2B CDKN2C CEBPA CENPA CHD2 CHD4 CHEK1 CHEK2 CIC COP1 CREBBP CSF1R CSF3R CSNK1A1 CTCF CTNNA1 CUL3 CUX1 CYLD DCUN1D1 DDR2 DDX41 DHX15 DICER1 DIS3 DNMT1 DNMT3A DNMT3B DOT1L EED EGFL7 EGFR EIF1AX EIF4A2 EIF4E EML4 EMSY EP300 EPCAM EPHA3 EPHA5 EPHA7 EPHB1 ERBB2 ERBB3 ERBB4 ERCC1 ERCC2 ERCC3 ERCC4 ERCC5 ERG ERRFI1 ESR1 ETS1 ETV1 ETV4 ETV5 ETV6 EWSR1 EZH2 FANCA FANCC FANCD2 FANCE FANCF FANCG FANCI FANCL FAS FAT1 FBXW7 FGF1 FGF10 FGF14 FGF19 FGF2 FGF23 FGF3 FGF4 FGF5 FGF6 FGF7 FGF9 FGFR1 FGFR2 FGFR3 FGFR4 FH FLCN FLI1 FLT1 FLT3 FLT4 FOXA1 FOXL2 FOXO1 FOXP1 FRS2 FUBP1 GABRA6 GATA1 GATA3 GATA4 GATA6 GEN1 GID4 GLI1 GNA11 GNAS GREM1 GRIN2A GRM3 H1-2 H2BC5 H3C1 H3C11 H3C13 H3C3 H3C6 H3C8 HGF HNRNPK HOXB13 HRAS HSD3B1 HSP90AA1 ICOSLG ID3 IDH1 IDH2 IFNGR1 IGF1R IGF2 IKBKE IKZF1 IL10 IL7R INHA INHBA INPP4A INPP4B INSR IRF2 IRF4 IRS1 IRS2 JAK1 JAK2 JAK3 JUN KAT6A KDM5A KDM5C KDM6A KDR KEAP1 KEL KIF5B KIT KLF4 KLHL6 KMT2A KRAS LAMP1 LATS1 LATS2 LRP1B LZTR1 MAGI2 MALT1 MAP2K1 MAP2K2 MAP2K4 MAP3K1 MAP3K13 MAP3K4 MAPK1 MAX MCL1 MDM2 MDM4 MED12 MEF2B MET MGA MITF MLH1 MLLT3 MPL MRE11 MSH2 MSH3 MSH6 MST1 MST1R MTOR MUTYH MYB MYC MYCL MYCN MYOD1 NAB2 NBN NCOA3 NCOR1 NEGR1 NF1 NF2 NFE2L2 NKX2-1 NKX3-1 NOTCH1 NOTCH2 NOTCH3 NPM1 NRAS NRG1 NSD1 NTRK1 NTRK2 NTRK3 NUP93 NUTM1 PAK1 PAK3 PAK5 PALB2 PARP1 PAX3 PAX7 PAX8 PBRM1 PDCD1 PDGFRA PDGFRB PDK1 PDPK1 PGR PHF6 PIK3C2B PIK3C2G PIK3C3 PIK3CA PIK3CB PIK3CD PIK3CG PIK3R1 PIK3R2 PIK3R3 PIM1 PLCG2 PLK2 PMAIP1 PMS1 PNRC1 POLD1 POLE POLR1G PPARG PPM1D PPP2R1A PPP2R2A PPP6C PRAC2 PRDM1 PREX2 PRKAR1A PRKCI PRKN PRSS8 PTCH1 PTEN PTPN11 PTPRD PTPRS PTPRT QKI RAC1 RAD21 RAD50 RAD51B RAD51C RAD51D RAD52 RAD54L RAF1 RANBP2 RARA RASA1 RB1 RBM10 RECQL4 REL RET RICTOR RNF43 ROS1 RPS6KA4 RPS6KB1 RPS6KB2 RPTOR RUNX1 RUNX1T1 SDHA SDHC SDHD SETBP1 SETD2 SF3B1 SH2B3 SHQ1 SLIT2 SLX4 SMAD2 SMARCA4 SMARCB1 SMARCD1 SMC3 SMO SNCAIP SOCS1 SOX10 SOX17 SOX2 SOX9 SPEN SPTA1 SRC SRSF2 STAG1 STAG2 STAT3 STAT4 STAT5A STAT5B STK11 STK40 SUFU SUZ12 SYK TAF1 TBX3 TCF3 TCF7L2 TET1 TET2 TFRC TGFBR1 TGFBR2 TMEM127 TMPRSS2 TNFAIP3 TOP1 TOP2A TP53 TP63 TRAF2 TRAF7 TSC1 TSC2 TSHR U2AF1 VEGFA VHL VTCN1 WT1 XIAP XPO1 XRCC2 YAP1 YES1 ZBTB2 ZBTB7A ZFHX3 ZNF217 ZNF703 ZRSR2

Column: 41598_2025_26481_MOESM2_ESM.xlsx-Supplementary_Table_S5-Unnamed_2
Genes (21): ABL1 ARID1B BRD4 CCDC170 EML4 ERBB2 ESR1 EWSR1 FGFR1 FGFR3 FHIT MET MLLT3 NOTCH1 NRG1 PDGFRB PGS1 PRRC2B PTPRA RAF1 ZNF490

Column: 41598_2025_26481_MOESM2_ESM.xlsx-Supplementary_Table_S5-Unnamed_3
Genes (23): ABL1 ADAM9 ALK AXL CCDC170 CDK12 CTNND2 ESR1 ETS1 FGFR1 FGFR4 FHIT MET MOB3B MYC NEFH NOTCH3 NRG1 PCDH17 QSOX2 RBPMS TACC3 WNT7A
